Paper: PMC8813847
Gene lists read by software from the paper's tables and supplementary files (Rummagene). Names were converted to human gene symbols, whatever the organism studied; row order is not kept.

Column: 10456_2021_Article_9812.nxml--Protein
Caption: disturbed TGF-β/BMP signalling plays a crucial role in the development and progression of PAH [**1**]  pSer/Thr-Pro motif analysis of known Pin1 substrates and TGF-β/BMP signalling componentsBMPR2ID1SMAD1SMAD5SMAD8/9SMAD2SMAD3ACVR2A Isoform IACVR2A Isoform 2ACVR2BCDC25cMicrotubule-associated Tau Isoform 1Cyclin D1Nur77 (NR4A1 Isoform 1)
Genes (8): ACVR2B, BMPR2, ID1, SMAD1, SMAD2, SMAD3, SMAD5, SMAD9
